Paper: PMC11234557
Source: Rummagene, which extracts columns of genes from supplementary tables. Genes are given as human symbols even where the study used another organism, and not in the table's order.

Column: 12863_2024_Article_1252.nxml-Table_3-Candidate_genes
Genes (7): AKAP7 COPG2 KLHL1 LHX2 MDGA1 PPP2R2B THG1L
